Source: Rummagene, which extracts columns of genes from supplementary tables. Genes are given as human symbols even where the study used another organism, and not in the table's order.

Genes (2325): RUVBL2, SMCHD1, MIMS2, TRMT1L, CBX5, DTX3L, NAGK, ISG20, P4HB, DDX51, UBE2D3, TPCN1, JUN, ERP44, NUBP2, MTHFD1L, TMEM165, TFAP4, RPL22, HK1, DCTN2, IQGAP1, KPNA6, SMARCC1, EIF2B1, LEMD3, OR51E1, CDC42EP1, ARMH3, TAF6, HDAC1, LRRC47, SYNE2, EIF2S1, MPG, EXOC5, COPG1, KRI1, PPIA, WASHC5, KCTD7, NUP50, NME3, FLII, TMEM41B, RPS23, HACD3, TMEM65, PSMA3, MED22, MAP4K5, NUP107, PLOD1, HECTD1, SNRPE, ADO, TUFM, LUC7L2, NUDCD1, RPL24, HSPH1, SRP9, EMC4, NME7, SMTN, RB1, ETHE1, CSNK2A2, CSRP2, SLC3A2, ZC3H4, DDX6, TUBB6, IDE, U2SURP, RPL9, SF3B2, CACUL1, KIDINS220, PPP1R10, ICMT, ANKRD27, C12orf57, SDSL, DOCK7, PIK3C2A, SLFN5, CALB2, COXFA4, GSDMD, NHLRC2, MITD1, HNRNPL, VPS13B, DHX32, PPP6C, NELFB, PPIH, PES1, MTHFD2, BCAT1, NDUFA12, EFNB1, VTI1B, RPS15A, NCOR2, NIP7, CDK5RAP3, ILF2, BOP1, CCT8, RNPS1, ARVCF, PGAM5, SNW1, YBX3, PFN1, LAS1L, AP3S1, FTO, UQCRC2, RANBP3, EIF4E2, SLBP, PSMD7, HAT1, UMPS, SLC1A5, CMSS1, CELF1, CNN1, NDOR1, H1-2, YARS2, GLMN, ERO1A, CTAGE1, NDUFB11, METTL26, LONP1, DDX47, MRFAP1, LMNA, GRHPR, MYL6, TAF10, PHC1, CWF19L1, NFKB2, ATP2A2, SMU1, QKI, SUN2, MACF1, TRIP13, ABI1, MAPK1, PAPSS1, HADHA, CCDC47, PSMD8, TLN1, RBPJ, MALT1, DOHH, AP2B1, MAU2, BAP1, CCT5, DBN1, LSM14B, ECT2, DDX39B, KIN, FASTKD2, BAZ1A, NUP155, TRIM22, RNGTT, FRMD5, UTP20, AP3M1, UNC93B1, VAPB, ZNF217, UQCRQ, IAH1, TRMT112, EXD2, HMGA1, NEDD4, EFHD2, HERC2, PPP4R1, MACROH2A1, GNB1L, ADA, RNH1, KIF22, SRSF3, ABCB7, NOP9, MRPL4, SF3B4, MIS12, TOE1, PPIL3, ASAH1, HSPD1, ANAPC10, CCP110, SERPINB6, CTBP2, TPR, LUZP1, DSN1, CAPN2, RRM2, BAG3, DNMT1, MED12, DDX28, TP53BP1, GLIPR2, AAAS, NOL6, XRN2, SRR, YWHAB, PAICS, MTOR, PFAS, TRIM5, GMDS, CDC42EP4, HSD17B4, DNAJC13, UBR4, KCTD14, USP3, SPTBN2, NDUFB7, DCTN1, XPO1, RPS4X, UTP14A, NBN, CTNNA2, SQLE, ARF4, SPAG5, RUNX1, DYNLL1, SENP1, PWP2, ITGB1, SMARCD1, POLR1C, EIF2B4, TAF2, TMEM33, RBM25, UACA, ATXN2L, METTL2B, ARPC5, INTS7, BAG2, PRPF8, WDR82, DDOST, NUP153, KRT18, KLC2, EXOSC9, MAGEC1, UTS2, ARPC5L, MRPS25, FASN, XDH, RPS17, RPS8, BUB1B, SCRIB, C1orf174, ZNF384, CSTF2T, LOXL2, NHERF2, ELP1, ANLN, PPP2R1A, RAN, DNAJA1, DDB1, USP48, CLN6, EMC1, RPS6, POLR2K, SNX8, UPP1, COPE, NAMPT, KPNA2, LCMT2, MRPL39, ZFR, SND1, TRAPPC6B, PHF5A, HSPA14, CTNNA1, RPS20, EIF3H, DUT, RAB2A, XPO4, C17orf75, SNRNP70, CEP131, ATP2C1, DCAF7, HNRNPH1, MRPS34, CPSF1, ATP5F1C, ARCN1, REST, KTN1, METAP1, PBX1, RYR1, PLCB3, SEPTIN9, LDHB, GATAD2A, NUP35, MAPK14, HNRNPLL, RBX1, FMR1, GART, RBM6, RPS12, MCM3AP, PEF1, NCBP1, SLC25A24, PRPF31, SRP19, HSP90AA1, COPS3, POLR1B, SYNPO, CTNNAL1, RECQL4, CKAP4, PPP2R5D, SEC22B, SYMPK, USP9X, EHD4, TSN, GPX8, OTUB1, MPP7, CLIC1, PPP2R5E, EDEM3, MED30, MMGT1, CPSF2, NCAPH, MT-ATP8, NUP188, ALYREF, NELFE, SMARCE1, ZW10, RANBP1, WDR43, CD40, ELOC, PRPF19, SDF2, BLM, NDUFAF4, ZWILCH, PBDC1, HCCS, FHL2, PPIL2, EHMT1, LUC7L3, ARL3, FLNB, ENO1, SCFD1, CYFIP1, IRF2BP2, MRPL53, ERLIN1, CORO1A, LAT2, KDM3B, ZNF280B, PPA1, WFS1, DNAJC2, SPATS2, RPS3, VPS35, POLR1E, CUL4A, TCERG1, SLIRP, SLC75A1, U2AF2, VPS13C, NCAPG2, PAWR, COIL, RPN2, PRPF40A, RAB35, ARHGDIA, UBAP2, PFDN2, SNX18, EIF2AK2, SAMM50, TMTC3, SNRPB2, CDK6, PHGDH, DPM3, UEVLD, TUBA1B, FAS, RFLNB, DECR2, ERC1, ACTBL2, KPNA4, TRA2B, SURF4, CLPB, BOLA1, PPP1CA, ELOVL5, DND1, CSNK1D, RCL1, OTULIN, DNMBP, MAPRE1, FRMPD4, RRP8, RPS16, EP400, CTTNBP2NL, HDAC10, RGS22, PSME4, PGM3, EIF3M, DENR, TRIP12, POPDC1, TERF2, SNRNP40, SLC25A1, CCT4, SSBP1, BCL7C, BTF3, TOP2A, ECI2, PRDX1, WDR75, ITSN2, RHOT2, DERL1, MYH9, NDUFS3, PCBP2, AMMECR1, SERPINH1, PSMA7, KPNB1, PMPCB, PSMC2, MAP4, MGST1, PEPD, GGCT, LETM1, RARS1, HNRNPA2B1, MPP2, SLC1A4, POLR1H, PSMD6, PDLIM4, STX4, SLAIN2, RACK1, NELFA, C8orf33, WDR12, GAPDH, ELF2, USP10, GOLT1B, UBA1, KATNAL2, CCNB1, WDR18, STAT6, DAP3, COG8, DLAT, PNPO, ZFPL1, PURA, LRSAM1, KDM1A, PFDN4, UFC1, RPS27L, UXT, ARL1, PIAS4, ANXA1, BAG5, KHDRBS3, NSL1, MRM2, MCM3, GEMIN2, LGALS1, GTF3C1, CORO1B, RIPK1, MRPS11, STARD7, CAST, IPO7, CUL2, TARS2, IFI16, AP1B1, CLK3, PARP1, SDE2, DHX36, AUP1, RPL10A, ADNP, WDR77, NSMCE2, TUBB4A, RTF2, KHSRP, XPO7, MTFR1L, EXOSC6, RECQL, NAT10, MED20, PHB1, EIF2B3, LANCL1, METTL2A, CISD2, STK39, ZNF830, RCOR1, HMGA2, SKIC3, ATP6V1B2, FBL, CSNK2B, HIP1R, FN3KRP, SEC23A, AHNAK2, MRPS28, SGPP1, GOLPH3, ALDH18A1, KRT9, IARS1, LRPPRC, MBD3, SARS2, DHX30, PLOD2, KIF2C, PLAA, MCU, KHNYN, SLC27A4, MRPS7, AIMP2, PFKM, MRPS17, NASP, SNRPD1, PRORP, RDH11, BUB3, GPHN, SEC24B, MICAL2, SIPA1L1, VWA8, ZNF609, NDUFAF3, GNG12, RIOX2, MRPS27, SEC61G, RPP40, TRMT1, URB2, NOP56, TIMM17B, PEX3, H4C1, SYNE1, POLR2E, SMG9, PDLIM7, PTBP1, EBNA1BP2, SNRPA1, USP7, SEPTIN11, RFTN1, SLC25A10, ATAD1, CDIPT, CNOT9, ARFGAP3, PLIN2, SRBD1, AKAP12, KCND1, KIF2A, WTAP, EIF3K, RPL27, SERPINB8, EIF3B, WDR11, NFIC, SPCS2, MRPL19, MPV17L2, BAX, MCM6, RBM15, DMAP1, PIP4K2C, SELENOS, SRPRA, TXNRD1, PSME1, LAMB3, CAVIN1, DCTPP1, S100A13, WDR48, TNPO1, NFU1, PSME3, TCP1, FSCN1, TFAM, TXLNG, KRTCAP2, THOC2, SLC25A15, SPOUT1, PPP1R18, SKA2, ZNF207, CISD1, BRI3BP, PMF1, HLTF, COPA, MED23, SPCS3, TRIM32, IPO5, COX20, PREB, NANP, SMURF2, HK2, LMNB2, CEP55, CKAP5, IL1RN, DNAAF2, TARDBP, SH3GLB1, HDAC6, SREK1, TARS1, SIN3A, JUP, PI4KA, EIF3A, PDP1, EIF6, PINX1, EIF1AD, EWSR1, MTFP1, PFKP, TUBA3E, PSMA1, DDX24, ZC3H15, SCRN3, NUP37, EDC4, LIMA1, ANXA5, TOM1, HADHB, FAU, TNS1, RRP36, TSPYL5, COX17, PITHD1, FARSA, PFDN5, NOP10, FLNC, TEP1, TAB2, GTF3C3, TECR, PTPN23, SSR4, CAPZB, WDR3, NOSIP, PISD, UBE2L6, S100A16, CCT2, PKM, MRPL12, CNOT1, POLR2A, MTG2, NEXN, RBM19, RPL29, PEX19, PIP5K1A, IFRD1, MSH2, NCAPD3, ARHGEF40, MOCS2, BTN1A1, USP32, TALDO1, PARP9, SFN, MRPL58, URB1, COPB1, PRKAA1, ZNF598, CAPRIN1, ACOT9, DPM1, ELP3, RNPEP, GCN1, KNTC1, EEF1A2, MGMT, MVB12A, KDM3A, TGM2, HLA-C, MAP2K4, NANOS2, STT3A, NIPBL, MAFF, SRRT, BAIAP2, GPI, CIAO3, IQGAP3, SEC24A, PAPSS2, WBP2, METTL15, RPS9, DSG1, PSMC6, TMED10, FBXO22, TKFC, CTPS1, RPN1, AHSA1, CSTF3, PLS3, RPS28, SERPINB1, PHLDB2, RAB5A, CLASP2, EXOSC1, ELOB, STAT1, AGPS, CLTC, UTP18, PAXX, SPTAN1, NDUFV1, NCAPD2, GAN, KIAA1671, LACTB, CCNQ, HELZ2, TRIOBP, RPS27, MRPS16, VARS1, CHMP5, SACS, UGGT1, RPL5, RABGGTB, MAGEB3, G3BP2, ERBIN, MRGBP, RPL21, CKAP2, DCAF13, SF3A3, SRSF2, PAF1, PCMT1, TERF2IP, PPM1D, GRB2, SUGT1, SH3GL1, FKBP8, TOMM22, VIM, ERCC2, ZHX1, PEX11B, CNIH4, MED31, LARP7, GTF2H5, DPYSL3, YWHAQ, SIAH1, COX4I1, BCAS2, SLC25A6, CHCHD4, RHOF, DDX54, CHLSN, TUBB4B, SEPTIN7, MRPL40, CNTF, RPL15, UBE3A, PLEKHH1, NPLOC4, ELP2, GOLGA7, STXBP3, NME1, TGFB1, CDC20, CREBBP, DYNC1LI1, PNO1, AARS1, GSR, SHCBP1, C6orf120, HDGF, POLRMT, EEF1E1, SPTLC1, NDUFS8, NONO, ELP6, CHTOP, MRPL49, SLC25A22, DPF2, RPL14, DYNLL2, IRGQ, PTBP2, ASNS, ABCE1, RPP30, PDLIM5, PARK7, DNAJB11, MRPL48, PARP4, TUBB, EIF2A, NEDD4L, SMARCAD1, FNDC3B, PTER, KLHL22, RTN4, PRKAR2A, MVK, STRN4, RPS29, NAP1L4, DYNC1I2, LRRC40, UTP15, KRT6B, RHBDD2, BRMS1L, MICOS13, DHCR7, ACP6, CORO1C, CNBP, PALM2AKAP2, SNRPF, NUP58, KARS1, MRPS21, PARP10, INPP5K, RBBP7, NDC80, RBM33, SAMD4A, THOP1, RPL7, PRC1, RBM17, KRT1, EIF2S2, EML4, MTREX, POMGNT2, HTATSF1, PABPN1, LPP, TCOF1, CARS1, ESYT1, SNX2, SEH1L, ABCF1, CNN2, NES, EGLN1, FKBP4, EIF3L, ZBTB35, VPS26B, MCM5, VPS28, HSPBP1, OGT, MPLKIP, UBE2G2, GSTM3, POLR1F, SPATS2L, RPS3A, FUS, IGF2BP2, INTS3, GSPT1, TIMM29, LUC7L, GNB1, EIF3D, HCFC1, RAB13, SKIC2, CGNL1, SNX6, ASPSCR1, FANCI, DRG1, NUCLEOLIN, ARHGEF2, GNL3L, RPS18, SLC35E1, PCID2, WAPL, SKA1, FRMD6, EIF3E, VPS33A, MTRF1, ZDHHC18, CSDE1, SLC25A13, ACTR3, SNRNP200, KEAP1, HSP90B1, ACBD3, CCT7, SF3B6, VPS26C, ACADVL, SUGP2, XRCC5, RFC5, MDH1, RPL12, PRAF2, CIAPIN1, AP2A1, BZW2, SSRP1, PFDN1, SLX4IP, SNU13, HPRT1, GOSR2, PPP4C, RBM12B, AP1S1, RPL31, EMC2, TOR1AIP2, CGGBP1, FEN1, SEPTIN10, METTL18, SMARCD2, DSTN, TSLIG2, MMS19, NF1, IMP3, MED21, WWTR1, PACSIN3, MRPL13, RANBP6, MAPK1IP1L, TMOD3, NIT1, MYO1C, CIMIP6, NDUFA10, TK1, YTHDF1, PLEKHA5, ANKRD28, LARP1, TRIM33, VMP1, TOB2, TRMT61B, SDHB, TMPO, NDUFB4, AMPD2, AMMECR1L, MAP1B, NIFK, ADD1, SRP54, PSMD3, PCGF5, HNRNPH3, MAP1S, PSMC5, DSP, AURKA, TNRC6B, GOLGA2, IMPDH2, ERLIN2, RAP1GDS1, MAPK8, SLC7A5, MRPS14, MCTS1, G6PD, HSPA8, RIC8A, APPBP2, HNRNPH2, MED1, ACTR1A, ABCF3, RPL30, UBE2L3, DYNLT3, TAPBP, NUFIP2, MAP2K3, SF3A1, ODR4, NNT, TMEM43, EIF4A1, SMC2, XTBD1, PARS2, RNF214, CSE1L, BABAM1, HNRNPU, CBX3, GFPT1, MTAP, MRPS18A, DNAJC10, ARPC4, ATG3, CTNNB1, STOML2, TRNT1, RPS2, CDCA5, FOXRED1, TUBA1A, RPL17, CBX8, HEATR1, SP1, MRPL14, DUS2, UQCRC1, FAR1, PFKL, UBXN4, ATP1B3, VDAC2, ACTR8, TRAP1, FNBP4, HNRNPR, TUBGCP2, NUSAP1, RAB2B, ELOVL1, CARMIL2, GTF2H4, STAT2, POLD2, CPSF7, USP15, CORO2A, RPS13, HNRNPA3, DNAAF5, POLR2B, VPS35L, APEX2, ATP6V1G1, CWC15, CALD1, GRB10, POLR2H, SRSF9, RABL3, RNF168, ZEB1, SDHA, APOOL, DHX15, ATP5PO, MRPL24, GANAB, GTF3C2, TIMM50, GSTP1, RAC1, PAK4, DNMT3A, LIG1, DIDO1, SAMD1, KIF4A, PPP1CB, TRMT6, GJA1, PYCR2, SH2B2, KCTD5, UBLCP1, MCCC2, ARPC3, ILK, CDK7, COMMD9, CPOX, RRM2B, MRPS2, TIGAR, MRPL22, THADA, DCTD, FHL3, TIMM21, KCNQ5, PXN, EIF2AK4, TUBAL3, NXF1, MRPS23, TEFM, DNAJB2, BRK1, STX8, MALSU1, NDC1, RAB5C, PLIN3, UBE2S, EIF4A2, BID, ACSF3, HSD17B8, SNTB2, NUP62, USP47, TAF5, KNSTRN, CSTF1, H1-10, USP24, PPAT, DDX49, MYH10, ANAPC11, SPTBN1, RFC3, CDK1, DDX5, MYBBP1A, TUBA1C, ATP5F1A, PSMC1, LIG3, ACTB, NOC2L, TFRC, SRP68, CLPP, ATP6V1H, PUF60, MED11, HSPA5, SMC3, MRTO4, PRDX2, RPL7A, DDX1, HSD17B11, DNAJC7, YWHAH, POLR2I, MDK, DST, TPI1, MTPN, AP1M1, TBCB, RBM22, ACAT1, TOP3A, DCP1B, ZC3H11A, ECHS1, ZHX2, TMCO1, RPS7, BKGD, CSK, SEC23B, DPYSL2, HERC4, TMEM209, CBS, MAN1B1, MRPL51, CNP, NPEPPS, C1QBP, CALR, MRPL30, NUMBL, NOL11, SFXN4, SMAP1, FAM91A1, SUN1, EFTUD2, C12orf43, LDHA, EIF4E, FANCD2, VASP, CAPNS1, ORC5, SFXN2, FAM120A, MTCH2, FHOD1, POLR2C, OLA1, RFC4, PHF3, USP5, EEF2, CYC1, TSG101, MKI67, ARPC1A, STRAP, NRDC, PCLAF, TEDC1, EIF4B, MED10, INTS4, CHCHD3, GLE1, UHRF1, RELA, WDR36, ACIN1, CCNY, CPPED1, CHAMP1, RPL4, PRMT5, RPL18A, RBM42, SPECC1, PRDX4, ATR, GOLGB1, TSLIG3B, SEPTIN6, PGRMC1, ACTG1, VPS29, VAPA, LIMS1, NHP2, RTCA, SF3B3, FXR1, IGF2BP3, TULP3, EXD1, NCLN, HEXIM1, THOC3, SKA3, UFSP2, PRPF18, PELO, HNRNPC, MCM4, RPLP2, GBF1, SEPTIN2, DDB2, SEC23IP, GPX4, PSRC1, AP3D1, CCDC9B, SPECC1L, SMN1, EIF4G1, GNA13, OIP5, NACA, RPSA, PEAK1, NACC2, MRPS12, LBR, ACYP2, OCIAD2, PCNA, TSLIG3A, TUBB3, PNPLA6, CCNH, RBM8A, RAB34, ARAP1, CAV1, KIF5B, CETN2, C11orf98, DARS1, SH3KBP1, BAG6, MRPL37, NPM3, GPD2, UQCRH, LYPLA2, CARD19, ID1, LSM1, TUBGCP3, PDS5A, EMC3, SLK, UBR2, IPO4, AP2M1, KIFC1, RPL35, SLC25A3, RNF114, RPL35A, RPL32, ZMYM3, MACROD1, CPSF4, TGFBRAP1, ATP6V1E1, MAGEA11, GCLC, BIRC6, RBM27, FARSB, MTA2, HPF1, FOXK1, RPL8, DHRS2, BRAT1, ITPR3, PTPN1, NUDCD2, DYNC1H1, TMEM126A, RPS25, ARID1A, PDXK, KLF16, TPM4, ATP1B1, YWHAZ, GNAI3, GEMIN4, TPM3, CENPM, ORC3, KCTD15, MICALL2, SGPL1, PSMD11, EMD, PITPNB, RNF213, GIGYF2, IPO11, ALKBH5, SMC4, BLVRA, GHDC, NTAQ1, CHTF18, ALDOA, OGFR, RNMT, HUWE1, HNRNPF, MTPAP, SEC61B, SFXN3, TXNDC5, COMTD1, AP1S2, PALLD, DUSP14, PRDX5, PTGES3, MAT2A, CCAR2, CHD4, HSPB1, TOMM40, DDX39A, ZC3H7B, GLRX, PALS1, POLDIP3, NUP85, SACK1D, BCCIP, SHC1, UFM1, DKC1, TIPRL, ADSL, PRKCI, PTRH1, FAM120B, CPSF6, NUDT16L1, NUP98, PDCD11, SIRT6, POLDIP2, OCLN, NSUN2, KLHDC8B, YEATS4, RFC2, SNAP23, GTPBP2, MT-CO2, THUMPD3, H3-7, ACAD9, PYCR1, EEF1D, STEAP3, MLH1, P3H1, VEZF1, TIMM17A, RPS14, GRWD1, RPL13, PRDX6, PRMT1, ACTR5, ACTN1, ZFC3H1, RPL27A, SERBP1, RPL3, HNRNPA0, SMPD4, CSTB, FAF2, RIF1, PLPBP, SQSTM1, UTRN, VDAC1, VPS37B, MCRIP1, GNAI2, WASHC4, BOLA2, CNOT7, PRPF38B, IPO9, SMARCC2, MND1, MICALL1, DAZAP1, ZNF638, CNOT11, NUDT21, AHCY, UBA6, GORAB, RPS24, CREB5, SNX1, RAD50, TBL3, LANCL2, IMMT, HSPA9, RAE1, SLC2A1, MISP, NCBP2AS2, GATD1, ARPC2, WDR5, RPL18, KANSL2, VRK2, SYNCRIP, MRPS18C, CUL5, HIGD1A, RALY, TRMT10C, PBK, ASMTL, MTERF4, YRDC, PLEC, UBFD1, ARFRP1, H1-0, NUDC, GJA9, DHX9, DIMT1, GBE1, PCBP1, NUP93, SLC25A11, TRAF2, CYRIB, YWHAG, PSPC1, RANBP2, TXNDC12, ACTN4, TOMM70, EMG1, KPNA3, H1-1, CLASP1, TRIM28, PML, RPTOR, YLPM1, IL18, HSD17B10, APOBEC3C, TBCD, DIAPH3, CD5, RSL1D1, TFB1M, CAPZA2, DLST, LTN1, PSME2, CMAS, RPS11, SRSF7, MYD88, NAPG, IDH3B, CRMP1, KHDRBS1, CTTN, DAGLB, RAB21, ARAF, PPP1R9B, LRRFIP1, SF3B5, TANC1, PPP1R12A, NUMB, CDC7, MRPS33, ALKBH4, AGK, S100A2, EEFSEC, MYLK, CDKN2AIP, GSK3B, CEP44, ACACA, MCM9, CEMIP2, SLC25A5, PGLS, BAIAP2L1, TRMT61A, MCMBP, UBXN1, ISOC2, ATP5PB, TFB2M, GTF3C4, HNRNPM, ATP5MK, SEC24C, SRP72, WDR89, CEP170, BZW1, MTA3, OPA1, MORF4L1, DCD, UBE2C, COPZ1, ALDH1B1, LSM14A, MRPS22, LIN9, MRPS9, MT-ND3, RBM3, SRSF5, AURKB, SBF1, MAGEA2, SMNDC1, ELAVL1, ENY2, HMOX2, SEC16A, SP100, S100A10, MRPS5, COMT, TRIO, SMYD5, SF3B1, PM20D2, MRPL41, TTC5, SPC25, CSRP1, RPL23, BMI1, LMNB1, NOM1, GEMIN5, PRKAB1, MYH14, TAF8, CARM1, MRPL21, ACP1, WRN, ZYX, AKAP8L, PDHB, NUP43, HSPA4, SART1, C8orf82, PYM1, PSMC3IP, FOSL1, EIF3I, RPL28, NTMT1, MICU2, RHOT1, CCNB2, ATP5MG, AK2, EDC3, PRPF6, NOL9, PPM1G, CYFIP2, SOD1, PDIA6, DBNL, ASPHD2, RPL6, NDUFS1, GSDME, ACOT7, MDN1, RANGAP1, ZCCHC18, CMYA5, NEDD1, CAND1, YWHAE, YES1, ACTL6A, NAA35, RNF40, ABCD3, CAD, INTS11, MTX2, NOP58, RRBP1, FLNA, RPS21, RPLP1, PTPN12, DLG1, CDK9, PARP14, RNF7, DDX17, DAPK3, CCDC6, MRPL32, CCDC50, CDC50A, DEK, SRXN1, CDC73, EHD2, ATP5F1B, RHOG, LIMD2, FBXL18, RPL7L1, PYGB, BPNT1, CAP1, CHERP, SRC, CHCHD6, SLC25A40, ATG7, RPL11, EIF2D, ADSS2, SVIL, SNRPA, NDUFA9, NUBP1, IBA57, MGST3, IVNS1ABP, PLCG1, CDC23, DFFA, ATM, GTF3C5, PLEKHO2, DPP9, NAP1L1, YIF1A, NUP160, GRSF1, FUBP3, RTRAF, CNN3, GPX1, URI1, PLEKHG3, PRKRA, CNOT12, NSMCE3, DCUN1D3, ILF3, NSUN4, RCC2, CMTR1, CPSF3, SUPT5H, TBC1D5, ANXA11, XPO5, INTS5, DNAJC9, AIMP1, GPN1, SUDS3, CYB5B, MRPL46, EIF4EBP1, CHMP1A, SEC22A, FNTA, NABP2, ZMYM4, PSMD12, MAGEB2, NCAPG, CIT, UPF2, LRWD1, PDLIM2, GALE, PLK1, EXOSC2, OSTC, GGA2, CUL4B, CHORDC1, GNAS, BPTF, RAB12, HNRNPAB, SH3PXD2B, BOD1L1, STEEP1, SNX9, RBM39, PEX14, SMARCA2, ZNF185, EXOC4, EPB41L3, MTHFSD, CORO2B, DDX50, SRP14, PPP2R2A, HAUS6, FBLL1, ERAL1, CAPN1, TADA3, ORC2, ILKAP, ACLY, EXOSC4, WDR33, PTRH2, RNF20, SPC24, RPL38, TDRD6, SMARCA4, ARID2, RPL13A, XRN1, CFL1, RFC1, PLAUR, EPDR1, NCBP2, PYCR3, SPAST, RBM14, CRIP2, USP11, HELZ, CAMK2D, CIP2A, MYOF, ATP5MF, MIF, TJP1, HNRNPDL, MOB4, NOP2, MTHFD1, DPYSL4, PPIL4, NDUFA13, FLOT2, GATAD2B, CDK2, MATR3, USP16, AGRN, ERI3, SLX4, C1orf122, RAP2B, EIF3G, LMO7, XPOT, GOLGA4, CSNK1E, EXOSC7, VBP1, PSMC3, RUVBL1, TRIM25, RIN1, TFCP2, ADISSP, TXN, PRKDC, NLE1, CLPX, DYNLT1, PTBP3, VCP, RPUSD3, SF1, CD2AP, SMARCB1, ORMDL3, LARP4, VPS37A, TBL2, SCRN1, WNT7A, TASOR, ARL6IP4, PRDX3, PDCD6IP, PARD3, FRG1, UBE2I, PRMT3, AKAP8, CLTA, HSF5, NSUN5, PARL, ABRAXAS1, RPL10, TWF1, MYO19, EPRS1, YBX1, NPM1, IK, GRN, MRPL9, TM9SF3, RPP14, HLA-G, AFG2A, CCDC127, MRPL23, ABHD12, NUMA1, KLC1, CRKL, SNRPD3, PABPC1, VDAC3, MICU1, NT5DC2, VIRMA, NNMT, TAGLN2, RING1, PFN2, USP9Y, SLC4A1AP, OARD1, TRIP6, GCLM, LEPROT, RCC1, KDELR2, SNX27, RRP12, STIP1, POP5, MAVS, RRM1, FGF2, SAC3D1, MRPS18B, MRPS30, CDC42, RAB14, HMGCS1, CCAR1, ORC4, SMC1A, EXOSC10, RTCB, MAGEA4, ZC3HAV1L, SRRM2, MRPS35, MSH6, HDAC3, SSU72, ANAPC7, PDIA3, MAGED2, MNAT1, RPL19, TUBB8, CLCC1, PDCD2L, DNTTIP1, CIAO2B, KIF18B, SEC13, SEC61A1, SRSF1, LARS1, MRPS31, SMARCA5, PRRC2C, GSPT2, ARMCX1, SEC11A, RAI14, PPP5C, CUL3, EIF5B, ZC3HC1, GMPS, TUBE1, DHX16, AQR, TJP2, PDE12, DNPEP, PELP1, BET1, MRPL11, CLUH, USP39, CCT3, FASTKD5, EPB41L2, PDS5B, NABP1, ACSL3, PDE11A, RPS19, AIFM2, DIS3, TKT, SUB1, DOCK3, TUBA4A, POLA1, SMARCA1, RPS5, ACTR2, NUP133, SUPT16H, MRPL10, RABEP2, SNRPD2, TAP1, ATXN2, NTHL1, SFPQ, G3BP1, CCT6A, FOSL2, MAPK3, ARF6, PPIL1, HNRNPUL2, PPP2R2D, CSPG4, GLYR1, EZHIP, KANK1, CASK, NAT14, CSNK1G2, ATRIP, RAB5B, THYN1, SLC25A12, ADRM1, MYO1B, SCD5, YTHDF2, TPX2, CPNE4, AIP, COPB2, MVP, HNRNPUL1, SRPRB, OSBPL10, VRK3, MAT2B, TBC1D24, GTF2I, GSK3A, PSMD2, GTF2H1, NECAP1, RNF2, AHNAK, CARHSP1, S100A6, TRRAP, WASF2, PRPF4, PTK2, RPL36, HNRNPK, MRE11, WDR74, FRYL, CTNND1, MTCH1, XRCC6, NUP205, ASCC3, TEX10, HSP90AB1, POP7, WDR55, MVD, LSM2, LMF2, SFXN1, COASY, NUP54, MARS2, ACAP1, KPNA1, PTPN2, LONP2, EIF2B2, ERH, PPP1CC, NCKAP1, DUSP3, MAP1A, PPIB, ATOX1, AFDN, IRF2BPL, PRSS3, PSMC4, PI4K2A, MBOAT7, HDAC2, NDUFS7, SH3BP4, TXLNA, CANX, PHLDB1, STAT3, RBBP4, PDZD11, WAC, LASP1, POP4, RAB18, DROSHA, PRKAG1, MLEC, EEF1G, MRPS24, SSC4D, SLC16A1, RAB3GAP1, TPM1, NUP88, EIF2B5, MRPL18, CCDC196, PTPN11, MCM7, EIF3F, PLCB2, RPS15, DNAJB6, USO1, CENPF, PARN, CAPZA1, MIS18A, SORBS1, STAU1, ATP5PD, TGFB2, RPS19BP1, PPP6R1, THOC6, FLAD1, EFR3A, DDX52, INPPL1, SKP1, POLR1A, LSM12, KIF23, HDLBP, KIF20A, UTP25, CHUK, POGZ, AP1G1, MAP4K4, LRRC1, TEDC2, NAA30, CACYBP, EP300, POP1, MYO18B, MBOAT2, EIF4A3, PSMD1, DCBLD2, PHB2, HNRNPD, RRP7A, BANF1, KIF11, RPL23A, VCL, ADAR, DDX21, EEF1B2, NTPCR, PICALM, MON2, CHEK1, ATP6V1A, OSCP1
Column: mmc3.xlsx-GFPC20orf27_IPMS_dataset-Unnamed_1

Paper: PMC12999354
